Paper: PMC12815558
Source: Rummagene, which extracts columns of genes from supplementary tables. Genes are given as human symbols even where the study used another organism, and not in the table's order.

Column: cm9-139-182.nxml-Table_2-Gene_or_syndrome
Genes (8): BDNF, FTO, LEPR, MC4R, PCSK1, POMC, SIM1, TMEM18
